Paper: PMC7910083
Source: Rummagene, which extracts columns of genes from supplementary tables. Genes are given as human symbols even where the study used another organism, and not in the table's order.

Column: rmhp-14-729.nxml--Questions
Genes (7): KRT4, KRT10, KRT3, KRT9, KRT1, KRT5, KRT7
